Paper: PMC3798298
Source: Rummagene, which extracts columns of genes from supplementary tables. Genes are given as human symbols even where the study used another organism, and not in the table's order.

Column: pone.0077648.nxml--Targeted_gene
Caption: Primer pairs used in this study are described in **Table 2**  Sequences of oligonucleotide primers used to amplify target genes and expected RT-PCR product sizesSIRT1KAP1CRHIL-1BTLR8FLT1IL-6NF-kB128s rRNA
Genes (6): TLR8, NFKB1, FLT1, IL6, SIRT1, CRH
